Paper: PMC12362740
Source: Rummagene, which extracts columns of genes from supplementary tables. Genes are given as human symbols even where the study used another organism, and not in the table's order.

Column: ADVS-12-e15691-s001.docx-2-Genes
Genes (8): CCN1 FGF1 IL6 SOD2 NAMPT CCN2 PDGFD JUN
